Paper: PMC2994359
Gene lists read by software from the paper's tables and supplementary files (Rummagene). Names were converted to human gene symbols, whatever the organism studied; row order is not kept.

Column: mv-v16-2225.nxml--Gene
Caption: genes manifested in a similar time-dependent manner, peaking around day 5 for all genes (**Table 3**)  Relative quantification of gene expression in S-CorNV model detected by RT-QPCRS100A4S100A6S100A8S100A9S100A13IL-1βIL-6MIP-2VEGFAFGF2TGFβ1
Genes (8): FGF2, IL6, S100A13, S100A4, S100A6, S100A8, S100A9, VEGFA
